Paper: PMC4428927
Source: Rummagene, which extracts columns of genes from supplementary tables. Genes are given as human symbols even where the study used another organism, and not in the table's order.

Column: v1.xml-Table_2-Protein
Genes (17): ATP1A3, ATP5F1A, CTNNB1, DNM1, GAD2, GNAQ, GRIA3, GRIA4, HSP90AB1, NDUFV1, PC, PHB2, PRKCA, PSMA1, SYN1, UCHL1, VIM
